Gene lists read by software from the paper's tables and supplementary files (Rummagene). Names were converted to human gene symbols, whatever the organism studied; row order is not kept.

Genes (6): MMP13, MMP9, MMP10, MMP3, MMP14, MMP2
Column: 1471-2407-6-181.nxml--Type_of_MMP
Caption: Table **1**  Effect of COX-2 Inhibitor and PGE2 on MMP mRNA Expression. Expression of MMP mRNA in Hs578T cells in the presence of NS-398 with or without 1 μM PGE2. Hs578T cells were cultured in the presence NS-398 with or without PGE2 for 24 h. The relative quantitation of the gene expression of the MMP mRNA was calculated against an 18S rRNA standard. The number of copies of MMP mRNA per 106 copies of 18S rRNA was determined by real time-PCR according to the methods of Singh et al [25]. The real-time PCR analysis was capable of detecting >5 copies of mRNA. Hence, copy numbers <5 were below detection (BD) limits. Significance (n = 4, *p < 0.05) was determined by comparing the treated Hs578T cells to the untreated control. #The data in this column has an n = 2 and is listed to show the direction of the effect of PGE2MMP-1MMP-2MMP-3MMP-9MMP-10MMP-11MMP-13MMP-14

Paper: PMC1559713
